Source: Rummagene, which extracts columns of genes from supplementary tables. Genes are given as human symbols even where the study used another organism, and not in the table's order.

Genes (32): CDK2 SLC6A4 PPARG PTGS1 ADRB2 ADRA2B NOS2 CA2 CHEK1 CCNA2 AR RXRA MAPK14 PRSS1 MMP9 PIM1 SLC6A2 PTGS2 ESR2 GSK3B TNF SCN5A DPP4 CHRM2 CHRM1 ACHE DPEP1 LTA4H PKIA ESR1 PDE3A MAOB
Column: 11418_2025_1894_MOESM2_ESM.pdf-0-MMP2

Genes (34): RHOA PLD1 PLD2 SNAP29 SNAP23 SLC12A2 BDNF FMR1 FXR1 SNCA ACTB SLC12A6 SLC6A3 AKT1 KCNA5 ACTG2 NUCLEOLIN SLC12A4 SLC26A4 ACTA2 FOS H6PD GCG G6PD SLC12A1 FXR2 SNAP25 RHOB ACTL6A ACTG1 GPLD1 RHOC ACTC1 VEGFA
Column: 11418_2025_1894_MOESM2_ESM.pdf-1-ACTA1

Genes (7): MAPK3 SRC JAK2 IL6 MAPK1 STAT3 TRPV1
Column: 11418_2025_1894_MOESM2_ESM.pdf-2-NR3C1

Genes (22): POTEE ACTRT1 POTEJ KRT71 KRT73 TUBB2A TUBA3C KRT72 TUBG1 ACTR8 TUBA1A SNAP47 ACTR3C ACTBL2 SIK1 ACTL10 TUBA4A POTEI ACTRT2 KRT74 ACTL9 SMIM3
Column: 11418_2025_1894_MOESM2_ESM.pdf-3-ACTRT3

Genes (159): TUBA3C ACTA1 CHEK1 TUBA4A IFIH1 ACTG1 FANCM PGR KRT72 AR PLD1 RHOC TUBB2B NCOA2 CHRM1 POTEI TUBA1B ACTB DCT MAOB TUBB3 SNAP29 BDNF ACHE ACTRT2 TUBAL3 SLC12A1 TYRP1 SCN5A TUBB SNAP23 GCG CXCL8 PKIA TUBA3E ACTL10 RHOA MMP2 DPP4 DPEP1 PPARG KRT73 SLC12A4 ACTR2 TYW1 CCNA2 TUBB4B TRPV1 PTGS1 RXRA NUCLEOLIN TUBD1 FOS ESR2 POTEE NDOR1 SLC12A5 PRSS1 POTEJ WDTC1 ACTR1A RELA TUBB4A ACTR10 DECR1 TUBB6 FMR1 DROSHA TUBB1 RHOB FXR2 TUBA1C ACTA2 ACTC1 TUBB2A TUBA8 NOS2 CCL2 TUBG1 GPLD1 G6PD CHRM2 PTGS2 ACTG2 NFKBIA H6PD TYR DHX58 SLC12A2 ACTL7A IL6 SIK1 ACTL9 POR DICER1 IL4 CYP2B6 PLD2 ACTR3C GABRA1 AKT1 MTRR ACTR8 FXR1 ACTRT3 KCNA5 NOS1 TUBA1A JAK2 RIGI MAPK1 SLC6A3 CA2 ACTR3B ACTBL2 STAT3 KRT71 CYP3A4 ACTL8 MMP9 SRC SLC6A2 ADRB2 MAPK3 SMIM3 PDE3A ACTL6B TUBE1 MAPK14 ESR1 KRT74 TARDBP PIM1 ACTR1B SLC12A7 SNAP47 NOS3 ACTL7B SLC12A6 GRIA2 LTA4H ACTL6A FAM3B PLD3 ADRA2B CDK2 SLC26A4 HTR3A ACTR3 GSK3B VEGFA TNF ACTRT1 SNCA CYP1A2 SLC6A4 SNAP25 TUBG2 NR3C1
Column: 11418_2025_1894_MOESM3_ESM.docx-0-Gene_ID

Paper: PMC12228671
